Paper: PMC13753672 (part 20 of 61)
Source: Rummagene, which extracts columns of genes from supplementary tables. Genes are given as human symbols even where the study used another organism, and not in the table's order.

Column: PTR-40-6154-s001.xlsx-Sheet1-Unnamed_51
Genes (1930): FBXL3, EIF5A2, TRIP11, KANTR, MAP1B, FAM8A1, DCAF17, LIMS2, LFNG, WNT6, MASTL, OGT, ANGPT1, MSS51, ZFR, RBM41, SMC5, CCDC50, MT-ATP8, WBP4, BRWD3, FAM161A, GPR85, GNG2, GPR17, PPP2R3A, SCAPER, CELF3, NIN, BRAF, LUC7L2, UBXN2B, KIZ, CPNE3, CHMP4C, RBM4B, HOMER1, KPNA4, TCF4, ATP6V1G2, PRKD3, GXYLT1, ARHGAP33, SEMA6D, SLC4A4, PSD3, SMC3, CHUK, MT-ND3, EPM2AIP1, BASP1, TMEM44, BDP1, TMEM45A, ZC3H7A, PRSS22, TAF1D, FKBP14, PCMTD2, HOXA3, DRAM1, SPON1, TTYH1, FAM204A, CCNC, TRMT10C, ATG10, FSTL1, HTATSF1, DOCK11, TLK2, FAM124A, NAALAD2, PRRG1, SFR1, PRR22, RSBN1L, CNOT7, JMJD1C, TNR, FOXO6, TMEM184C, EEIG2, H1-2, SPTY2D1, TCP11X2, MACF1, CDH11, ARHGAP20, CD46, TRA2A, TNFRSF25, AP4E1, ZSCAN30, RNASE4, CENPF, RSRC1, RNF138, GNL2, POLR3G, MFSD2B, PHIP, ABCB7, RBM6, LSMEM2, REXO2, VPS54, AGPS, WARS2, NFAT5, ROCK2, PJA2, IFT74, SELENOP, PRELID2, ARHGEF15, SKA2, ZMYM4, TLCD3B, PPP3CB, ATM, PRPF40A, GCC2, CCDC90B, RAP2C, SENP7, MERTK, ANK3, SREK1, ENOX1, RANBP2, KDM6A, KIF2A, MBNL2, GK, PNN, SFXN2, CAV2, TMEM106B, H2BC9, WASHC4, NKAP, FAR2, ARHGAP5, LRRC40, RALGPS2, SLC16A6, CWF19L2, PALS1, PIBF1, TSPYL4, PTGER1, SLC15A2, CRIM1, MBLAC2, SGO1, SNAI2, SLC12A2, BRIP1, MFAP4, ISOC1, HNRNPH1, C1GALT1, PPIG, ETNK1, PYROXD2, PIEZO2, MMP9, HECA, PPID, LYSMD3, RAB11FIP2, TFB2M, INTS8, MGAM, ARHGAP21, SMARCA5, TGFBR1, CRIP1, GPER1, CP, MEX3C, IL1RAP, PPP4R3A, ALCAM, CALCRL, KCNRG, BPNT2, PAPPA, ZNF260, VGLL3, UFL1, SCFD1, MDM4, PUM3, UBA6, INO80D, CHML, CAMSAP2, ZMYM5, BZW1, ARIH1, NEK1, TAF9, ARL5A, IGF1, YTHDC1, SLX4IP, FHL2, CEP295, DDX10, TBC1D12, PYCR1, CLIP1, ZFP57, ATP1B2, CD38, RSU1, SORBS1, CTDSPL2, OXR1, PHF10, FAM20A, CD248, PILRA, PRPF38B, OSGIN2, NEXN, ADAM10, MED14, CAAP1, RIF1, UGGT2, PYROXD1, LIN7C, ARFIP1, PKP1, KIRREL3, SRSF11, CNOT6, ZNF318, SMARCAD1, RAD50, CLN3, USP1, ATAD5, HAS2, NUFIP2, RELL1, ORC4, AGO3, NAA16, PHF14, P4HA3, CALML4, PTP4A2, ARGLU1, AKAP9, NR3C1, TRPV2, WT1, DNAJB4, COL1A1, GLCE, KIF15, PLEKHA4, NR2F2, OSMR, SHCBP1, SUSD2, NIPAL1, RBBP6, CCDC174, PNISR, CDO1, APOBEC1, AP1S3, TRIB3, MTX3, SCN2A, ERO1A, ZBTB11, CAST, DBF4, RAB10, GORAB, ALMS1, S100A7A, CHRD, ATF5, GFRA1, UCHL5, SAP25, UPK3B, SNX16, WDR72, MOB1B, ELOC, RNPC3, RFX3, CENPC, MPP7, CFAP36, FBN1, ACER3, ARHGAP18, ELL2, PHEX, FAM135A, SMG1, GNAI3, IQANK1, GIPC3, CCSER2, EML5, SH3BGRL, USP15, REV3L, AMMECR1, CLDN19, IFI44, ADAM12, E2F5, EBF3, SFMBT2, SNX13, PPWD1, ANKRD16, SLFN5, KLHL28, RTN4RL2, CMC4, XPO1, PHKB, GPC3, MAGI3, PNMA1, VEPH1, CASP4, OSR1, RFX7, CACNB2, FNBP1L, RAP1A, IREB2, DDX50, RDX, SYCE2, PDZD8, SORCS1, ZGRF1, PLS3, KATNBL1, MLLT3, RPF2, STXBP4, NOTCH3, KLF7, ATP2A3, RBMS3, B3GAT2, UBA3, ACADSB, FAM120C, DCLK1, PIK3C2A, SPCS3, GRIA1, GARIN1A, HTR2A, IFT25, ARHGAP12, PRKAB2, COL28A1, BRCA2, TRDMT1, KRT13, RBIS, INHBA, CCDC186, LGI4, SACM1L, NOX4, HERC6, ULK2, ACTG2, POSTN, LIFR, TSTD1, CTH, ZCCHC18, RB1, ADCY1, RBM7, USP53, UBE2W, EVI5, RASA1, PEG3, LNPEP, RNF141, SLC9A9, DIAPH2, TBC1D32, SKIL, TIMP3, TCEAL8, AFF4, SEPTIN2, FLT3LG, KRR1, ZDHHC2, AP1S2, TMEM255A, ABLIM1, TINCR, KBTBD7, SRSF5, BCL11B, MIER3, KIF23, PNPLA8, CHM, UBE3A, SVIL, WSB1, NSRP1, YTHDF3, LRRC17, MID2, RALA, MYO9A, ZBTB1, CEP55, NEDD1, XPA, MTERF2, DHRS9, ACAP2, CNTLN, FEM1C, SLC30A4, GDPD3, STAG1, CAPS2, PLAU, SEPTIN7, TMA16, FAM114A1, ZFPM2, SYDE2, STRN3, DOP1A, TM6SF1, FAM199X, CCDC138, RALGAPA1, FAM76B, COL20A1, MEF2A, FBXO30, CCDC18, HERC3, CD109, GUF1, GEN1, GLCCI1, ROR1, SPATA6, STXBP5, SPIB, HSD11B1, GFPT1, MTM1, GGPS1, IPO7, PI4K2B, ADAMTS6, UBXN2A, TMEM123, IGSF9, CUL3, UBQLN2, AZI2, BCAP29, XIAP, EPB41L2, ZFYVE16, MPHOSPH10, ESCO2, MTMR7, AKAP12, DNM3, PDS5A, MSI2, SCAI, FGF7, RNF6, EMC2, VPS37A, PROKR1, NMD3, MID1, SNED1, TRMT13, ADAMTS1, ETAA1, TSGA10, POLQ, SEC63, PABIR2, CASP8AP2, THY1, SPAG9, PRND, ARRDC3, SBF2, MT-ND2, LPL, SLC24A5, TCF12, MTURN, GDAP1L1, ARHGAP29, GGT6, TFRC, CUL4B, KLK14, ESCO1, HNRNPH2, TRPM7, GNL3, ZMAT1, SGCD, TENT5A, PPP1R12A, NDUFAF4, PAK3, DENND1B, SPA17, KANSL1L, TOM1L1, KIF18A, SERBP1, BDNF, RAB6A, ZBTB10, MYEF2, ZMYM6, RNFT1, CCDC122, STK17B, SLC25A24, TRIM2, GNPDA2, EDEM3, CEP95, ACTA2, SCLT1, CFAP69, SELENOT, EGR2, FBXO48, ZC2HC1A, PAXBP1, IGF2, LMO4, WNT2B, PDE4B, TBC1D15, SCN7A, PSME4, CNOT6L, BRCC3, EHBP1, COL3A1, PGGT1B, TRMU, CCDC141, PSD4, PHYHD1, DLD, RUFY2, SIRT1, OGN, MEGF6, TXLNG, FILIP1L, POU2F1, SF3B1, HYKK, PMS1, CCNE2, NCK1, AFAP1L1, PCDHGA8, BBX, ABCA5, OMD, ICE2, CDKN1B, KMT5B, CCDC148, FMNL2, ECHDC1, ASPN, ZMYND11, CALHM5, ANKRD1, BBIP1, MIS18BP1, PIPOX, DPY19L4, PLCB1, NUS1, ADAMTS5, CREBRF, LPCAT2, HYCC2, ATP11C, YAE1, PWWP2A, WAC, SLAMF9, PLEKHA1, RFC1, ACTA1, MOSPD2, RAPGEF6, RC3H2, P4HA2, TRAF3IP3, SHOX2, UBTD2, STXBP3, CNGA2, COMP, TRIM59, YIPF5, SETD2, MYADM, TMEM170B, MIPOL1, MAPK8, ZC3H6, PGAP1, FKTN, RANBP6, MYL9, AXDND1, VDR, KRT83, IFT80, ABRACL, SFRP2, SOCS4, PUS3, SNX24, MAP9, RIPPLY1, QSER1, METTL14, CEBPZ, ANK2, PID1, SMC6, CEP85L, ITGB1, TSPAN32, UTP14C, SEMA4G, PTPN4, PPP4R3B, SOS2, XK, MPHOSPH8, FZD4, IKZF2, DMTF1, NPAS3, CASP12, FHL1, TAX1BP1, KIF3A, TASOR, ZSCAN26, TLR6, RPS6KA5, KRT17, ZNF148, ZC3H11A, PHF3, CSDE1, PCDH19, EDN1, SRPK2, TRIM33, PHF6, INTS6, TGFBR3L, ETFRF1, ZBTB26, CPAP, MTIF2, XRN1, CRK, PCGF5, DNAJC21, ANLN, RAB39B, EPC2, RSF1, WFDC12, NKAPD1, DCLRE1C, BOD1L1, JAM2, PLK2, TBC1D8B, AIDA, CHIC1, SLC35G2, TBC1D23, UBE2V2, MBIP, AKAP7, CNGB1, IGIP, TMX3, TRPV1, MAGT1, THAP2, GPR75, H1-4, PYGO1, SPATA9, BMAL1, KMT2E, DCUN1D1, MECOM, SOCS6, ADGRG6, KRT15, TRAPPC8, RSBN1, MARCKS, ARL13B, HMGN5, PCMTD1, VEGFD, COL11A1, EIF2S2, CLK1, FNBP4, KRCC1, XRCC4, ERCC6L2, TRIM24, ARHGEF6, N4BP2L2, FBLN5, TMED7, NECTIN3, ARL1, KIN, PHC3, CFAP100, CTBS, TLR1, CPEB2, CEP57, SLTM, SNAPC3, CLK4, HAUS6, STRN, MED13, RNF2, CNTRL, PSIP1, RECK, ADAMTS9, LIG4, PDCD10, F2R, KRAS, USP2, FST, FN1, GATA3, FXYD3, DOCK7, SUCO, PURB, ARMCX5, SP4, IQCB1, LMO7, PTAR1, RTL1, URI1, MTDH, SYAP1, PRUNE2, NCAPG2, CXXC4, ANKRD26, PLP1, TNFAIP6, ADGRD1, ALG10B, PGK1, ATXN3, THSD7A, JADE1, FANCB, DIPK2A, LARP4, PDLIM5, TCEA1, CORO2B, FZD5, CIBAR1, ERI2, CEACAM1, PNPT1, BBOF1, GBP7, NCAPG, CPSF6, CDC50A, CUL1, DGKA, DDX46, TOGARAM1, SPACA6, LANCL3, MZT1, SLC25A40, ARFGEF1, IMPACT, MINDY2, UGT1A1, SMARCA1, NAA15, ODF2L, YOD1, ANO1, TTBK2, GNAL, MORC4, LRRCC1, ITSN2, MASP2, CBLN3, P2RX3, CAVIN2, CDC37L1, LARP4B, PDS5B, LRRC4C, ZNF431, TLR3, RBMS1, NCOA7, MKI67, IL13RA1, EFCAB7, STYX, ANKRD49, AP3M1, SLF1, RB1CC1, ASPA, SEMA3C, P4HA1, ACSL4, NBEAL1, N4BP2, TUG1, SENP8, FNIP1, RPS6KB1, PABPC1, IKZF5, ZDHHC21, PPP4R2, ECM2, MEGF9, BLM, TRO, FYTTD1, NOL8, USP33, TMSB4X, MATR3, KRIT1, USP25, ACOT11, CACNA2D1, AKAP5, ARHGEF9, SMOC2, NCAM1, ATRX, FXYD1, GNPNAT1, CCDC169, SCYL2, HDGFL3, MAN2A1, ADHFE1, SACS, ARHGAP11A, TAF9B, PBRM1, ADAM9, TDRD3, ZRANB1, OXCT1, NPM1, LRRIQ3, TAF4B, STX11, PTEN, PARPBP, CSGALNACT1, ODR4, SENP6, TTC14, CALU, DRAM2, ATR, LCAT, SCOC, TMCC3, GLIS2, PRKCA, STX17, IDI1, THOC2, BIRC2, SORBS2, TRAPPC2, RASGRP3, SRSF10, MGA, H2BC8, EIF2AK2, LEKR1, GPR137C, RLF, TUBB3, RBBP8, ABI2, LYRM7, WDR44, PRAG1, USP32, PTPN2, RICTOR, HAS1, POLR1F, MYNN, AKAP11, GHR, PPP3CA, KLHL15, LATS1, VBP1, COPS2, TMF1, GPHN, CCDC66, ERBIN, CCNT2, ANKRD12, TSC22D2, IDS, CATSPER2, PAPSS2, PRKAA1, DYNLT3, ABI3BP, BTBD8, TMTC3, SSC5D, TLK1, NPPB, MT-ND1, TMED5, SMC1A, KLF4, FAM135B, DLK1, FER, INPP1, LPP, RBMX, ITCH, PBX1, SLC7A1, MTO1, SNX10, PIK3CA, H2BC13, PPP6R3, ARCN1, COL27A1, MIOS, FOXP1, PPIL4, NAA30, KPNA3, NAALADL1, EIF5B, ZFP37, SERINC1, CREB5, LPGAT1, SRRM2, EIF2A, SSB, NTRK3, FAM107A, REL, ADD2, ZAN, NR4A2, TTC3, PSMC6, TUT4, HACE1, CCDC88A, ATXN7, CLOCK, NAA50, GPBP1, MR1, PCF11, ASPM, GOLGB1, ESYT2, HLTF, VILL, ECSCR, RGS8, XPO4, SULT1A1, SHLD3, ZC3H15, DRC8, JAK2, ZUP1, CHORDC1, TBC1D19, OSR2, PDE1A, ARL5B, ADAM33, BUB1, VCAN, ZBTB20, RESF1, GOPC, DDO, TUBB2B, CCN4, CREB1, UPF3B, CCDC34, SNAP23, POLA1, CYP27B1, KLF6, RAB1A, TRIQK, SUV39H2, UBN2, FANCM, ZZZ3, COL5A2, FAM171B, CEP290, DIAPH3, PAPOLG, SLC25A32, ABCA4, INTS6L, CPEB4, EIF5, TMEM184A, KDM5A, MIA3, MT-ATP6, AFAP1L2, PNRC2, GLS, BORA, CCDC112, NEMF, LCLAT1, NCOR1, CEBPG, INTS12, PRR14L, GPR135, PRIMPOL, CTSO, PAPPA2, YTHDC2, KIF11, NKTR, MARCHF7, KLHL33, TMEM87B, TNFRSF18, TARS3, NEK7, ONECUT2, MT-ND6, GP1BB, COPZ2, TRNT1, COX20, NPAS4, LACTB2, TDRKH, SH3KBP1, MAML2, CUL5, NOP58, PPARGC1A, SOWAHC, PCDH18, RWDD3, ECT2, CHST3, RAPH1, GK5, UBXN7, ARL15, ZKSCAN3, ZEB1, ABCE1, GPR88, FBXO11, TMEM161B, THOC1, ADAMTS12, SMC4, KAT6B, PRR11, TBX6, ALDH6A1, TMOD3, ARAP3, GLMN, HNRNPA3, MIER1, ACTR2, BCLAF3, ZMYM2, TCERG1, SLC66A3, LIN9, DSE, FOXN2, TERF1, TPPP3, EFCAB3, GAS2, CHAC2, KLF9, PNLDC1, TOP1, DIS3, UGCG, CERT1, ZFHX4, PDE3B, FMN1, TEX9, FAR1, PI15, FERMT3, PGBD1, AHR, KLHL23, POLK, RAB5A, KTN1, FGFR1OP2, HIPK3, PICALM, ZBTB16, DMXL1, GRPR, STAU2, PLCB4, MROH6, KCNN3, PAPOLA, KIF21B, USP16, STAG2, PRKCG, SLC25A46, CYP11B1, PTBP2, CHD9, PRSS23, TATDN1, NUDCD1, BRWD1, HSP90AA1, RPGR, NFIA, STK3, GPR173, CLDN2, CARNMT1, TASOR2, LIN28B, SEC62, TANK, HEMK2, NUSAP1, ZYG11B, RNASE10, TCEA3, BTBD3, ATF2, TOP2B, SPON2, MEIS2, TPR, ZHX1, RAB36, TBX15, LCA5L, TJP1, CRBN, LRCH1, NRBP2, NEB, MUC2, EEA1, JRKL, ATAD2, DSEL, SWT1, BMI1, RBM39, PLOD2, ADGRE5, CCNYL1, DAAM1, CCDC17, LIMCH1, GNG12, GPCPD1, GBGT1, ENPP3, DNAJC2, GGNBP2, ERGIC2, KIF14, WWP1, ACSL3, PDCD4, IL18, RABGAP1L, IL6, HMGN3, RRM2B, ZFC3H1, SETX, HECTD2, SANBR, STEAP2, NR1D1, SYNJ2BP, RABEP1, CPEB1, MSRB3, MTPN, NAE1, CCP110, HPF1, NBN, PLAG1, NR2F6, CDKL2, CD2AP, SSR3, TFPI, EFR3A, SHOC2, LCORL, AP5M1, MYBL1, PHF20L1, CFAP43, CASD1, ZBTB6, EMP1, PRKDC, LZTFL1, TAOK1, H1-3, NAB1, RINL, MTCP1, DNAJC1, ESF1, BMPR2, HSPA13, EPRS1, NCKAP1, FPGT, CDKL5, CBX3, PI16, ZCCHC7, KLHDC8B, ARID4B, BNC2, SMCHD1, CENPK, SEC23A, OSBPL9, GPC4, EBF2, CFAP210, ZBTB18, SGPP1, CLMP, NAP1L1, ABCA1, CWC22, RAB27B, SAMTOR, BMPR1A, PKN2, NEDD4, CAPRIN2, IKBIP, MTSS1, MBNL1, KIF20B, NIPA1, SYNCRIP, CNEP1R1, SYNM, ACVR2A, SEPTIN10, SOCS2, PIWIL2, COL5A3, MCTS1, ARL14EP, SECISBP2L, ALG6, RNF13, NPNT, LRRC39, PDE7A, RYBP, AK4, UPF2, SPIN4, CHPT1, EIF3A, VEGFA, CEP70, ORC3, CNOT4, PWWP3B, DBT, ACTR6, CAPN7, CSGALNACT2, CCDC15, CCDC82, USP47, EXOC6, ARMCX4, LMOD1, FXR1, USP9X, MT-ND5, ATP11B, CSNK1G3, ANGPTL6, ABHD17B, TRIM23, SERPINB8, SUZ12, DGKI, UBE2G1, STAM, F5, YY2, HP, VCPIP1, F8, PDP1, C1GALT1C1, RBM27, PREX2, ABCA9, KIF5C, FAM169A, EXOC5, EIF4EBP3, CPED1, HOOK3, SYCP1, ASCC3, TNMD, SCAF11, PCM1, TOP2A, ANAPC10, SMC2, COL8A1, LUC7L3, PIGA, ADSS2, FBXO5, TYW5, GMFB, PDE4D, CAV1, HSF2, CCDC39, SMIM15, PDK1, DENND10, DCP2, PLK4, DKC1, H2BC4, RIOK2, MYO5A, NFIB, MT-ND4, GDI2, DTNA, PCNP, TIA1, PGM2L1, CDSN, UGP2, PUS10, KAT2B, ZKSCAN8, ZC3H14, EGR1, PKNOX2, TAB2, SYNC, NXT2, TAB3, RNGTT, FMOD, GNAQ, XPNPEP2, FNDC3A, SH3TC2, MBTPS2, ZKSCAN2, FAM162A, QKI, FUNDC1, DGKH, ASAH2, TMEM263, DMAC2L, RUBCNL, CLCN3, CEP350, TET1, SHPRH, PLEK, SLC1A5, SLC4A7, MAP2, BNIP3L, ATAD2B, NHSL1, PRP4K, R3HDM1, RNF19A, KBTBD8, TCEAL9, NAPB, VLDLR, VAMP4, CEP162, SIKE1, RNF32, PHTF2, ITGA1, SLK, TBXA2R, HSP90B1, LGALSL, MET, FERMT2, CENPQ, CCAR1, YES1, LXN, BTAF1, CCNG1, EIF3E, MT-ND4L, PKIA, GPRIN3, RPS6KA3, GULP1, CELF2, ANKIB1, KDM7A, MKLN1, CEP192, SEC16B, AMOT, GABPA, KLF12, PLEKHH2, RAB40B, SELENOW, NHS, SDC2, EPHA4, APLN, ITIH2, MYO1B, RBM25, HMGCS1, OVGP1, BTBD1, RASA2, ITGAV, RASSF4, ZRANB2, TAF1, CHAC1, MAF, ITGB3BP, FLRT2, DYNC2H1, SLC16A4, ITGBL1, PELI1, NIPBL, ATXN7L1, AKT3, SP3, RGS11, NCKAP5, HOXD4, IFT88, COX6A2, VMA21, HIF1A, PTBP3, CYP39A1, NRP1, VEGFC, CUL2, ATP7A, MYCBP, FAM13C, NLRP2, PRPF39, FUBP1, TLE2, WDR43, CEP112, NRIP1, SAMD9L, IZUMO4, ABHD18, CREB3L1, ELOVL6, MCAM, CASK, OGFRL1, CCDC47, CDC27, ASH1L, SPATA1, PUM2, ITGA11, FBLN2, UVSSA, PIGN, ADAM22, AGER, PPM1K, SLC35A3, FKBP3, LIMS1, CACYBP, NBEA, DYRK2, CDC42BPA, RP2, ERRFI1, SEMA3F, CCL28, WAPL, LYPLA1, DPEP2, LARP7, AMT, UPRT, SPOPL, DNAI4, FMR1, ZDHHC17, PDE1C, GCFC2, DMXL2, CHD1, TCF7L1, OAZ3, DEPDC1, NPFF, ULBP1, ZDHHC20, DDX60, ZNF445, SLC25A36, SERPINC1, WRN, ARID4A, ADAMTS14, FAM133B, G2E3, ZSWIM6, RBM26, SKIC3, PLXNA3, VPS13A, ZC3H12C, ATP13A3, TRPS1, GOLGA4, HPS3, CCNL1, RORA, PPEF1, DARS1, NSA2, DACH2, RNF170, TBC1D31, CETN3, RADX, CARF, NDRG1, MAP3K2, FAM111A, CWC27, OSTN, RO60, NSD1, DCN, ANXA1, YME1L1, PPIP5K2, OTUD4, SAMD5, LAMB3, DZIP3, FGF2, SH3GLB1, ATAD1, RNF207, EREG, RAB8B, DEK, CHMP1B, DDX3X, CIP2A, CENPE, HDX, MLLT10, ACBD5, SYT13, ASXL2, OLA1, ANKRD37, TUT7, CEP83, DENND4C, CYRIB, PDIK1L, ATP2B1, ENAH, PPFIBP1, NPAT, KIF5B, RLIM, CDH2, CEP135, CACNA1A, MAN1A2, RASSF2, ABCB11, EMSY, VPS35, RAD17, MALT1, OFD1, CCNH, ISM1, GABRE, CDC73, EIF4E3, PCDHGC5, CCDC71L, RPGRIP1L, CKAP2, NPR3, MOB4, FNDC1, ELAVL2, DCHS2, VIM, BCLAF1, CLMN, PTN, BNC1, ARSJ, FRK, LRCH2, USP34, CKAP5, CALM1, MEDAG, PRR5, COG5, PPP1CB, SPP1, LRP2BP, DNTTIP2, HYLS1, ANKRD35, GTPBP4, ZBED6, MANEA, CDON, BNIP3, MFAP5, TPP2, NR1I3, ZBTB41, AMN1, PAPOLB, CHEK1, TAGLN, IFT81, JAG1, NGLY1, ZNF292, CALD1, ABCC6, RNASEL, UBR3, CDHR1, PURA, MBTD1, HACD4, IL1RN, DNM1L, UNC13C, ZBTB33, HMMR, MDFIC, LCA5, EBF1, USF3, SLC7A3, ZBTB38, GOLIM4, RGS5, BLZF1, PPL, PRRX1, RPL22L1, TIGD2, PANK3, DUSP11, ZEB2, CCN3, CCDC59, WNK3, NXF3, KLHL7, LMBRD2, GKAP1, DENND11, HSPA12A, SLC8A1, H2BC6, DHX36, CAPZA2, CSPP1, DUSP8, SREK1IP1, PRKG2, MYSM1, LRRC55, TENT2, CAPNS2, TNFAIP8, FBLN1, OSBPL8, CLVS1, CEP170, RSRC2, SLMAP, ROCK1, RHOBTB3, MTF2, AGTPBP1, MOSMO, STX1B, ITGA6, TOPORS, PRSS27, HGF, ANGPT4, RPE, KYAT3, USP45, NUCLEOLIN, APPL1, TGS1, NEGR1, HAUS3, TNNI2, RUNX1T1, EPS15, RAB6B, STEEP1, ZFX, GAS2L3, SLC18A2, MICU3, HCCS, IGSF6, RGS2, ALDH1L2, NUAK2, TTK, RGS20, DENND4A, KNL1, LRIF1, TPM4, ERCC6, ZBTB37, LOX, CD34, DDIAS, NEIL3, U2SURP, TRABD2B, SOS1, SEH1L, PDGFB, SNRNP48, KDM4C, STARD6, DENND2D, EFCAB8, PTPN12, SEMA6A, COL5A1, AK5, YIPF6, LNPK, EFHC1, KRT7, SLC7A5, SASS6, APOBR, FCHO2, RBM34, SCRN1, RND3, PHYHIPL, NUCB2, SMCO3, CYLD, DDR2, PLAC1, ARNT2, TRIM43B, ALKBH8, MIA2, LPAR4, ELMOD2, CFAP97, REP15, GREM2, EML4, TET2, USP8, SMIM10L1, ZFP62, CD247, RAB30, NAMPT, H2AC19, SPTBN1, HELLS, H2AC6, KRT19, NDC80, WASL, RMI1, APC

Column: PTR-40-6154-s001.xlsx-Sheet1-Unnamed_52
Genes (1117): NDUFA8, GPATCH3, CARD19, LAMC2, RFC4, NUDT15, CNDP2, LIPA, CD300A, TESMIN, ATIC, FANCG, ID1, NPLOC4, COPRS, INPP5D, SLC40A1, H4C1, SLC25A33, GPRC5A, ACOT13, TMEM120A, TMEM80, ATG101, LIG1, TWIST2, UFSP1, TK1, NTMT1, GSTM1, INO80B, CLPTM1, CFAP161, CLPP, ALKBH7, MCM2, DNAAF5, POR, COMMD5, SGSM3, PLET1, H2AZ1, SLC39A4, TIMM50, TBCB, CDCA5, VGF, GGA2, ZFPM1, DGCR6, RNF43, SPTBN4, POLR2F, POLR2L, SLC20A1, YRDC, DNAJB13, COA7, DAND5, CD93, PNKP, NHEJ1, CXCL1, TMEM158, WDR93, TEDC1, SMYD3, MIGA2, EEPD1, CLPB, FMC1, RETSAT, NECTIN1, ASTN2, NUDT6, MFSD6, AOC1, ZNF394, PHB1, SCARB1, MTARC2, SSC4D, ABHD8, GCH1, NYX, TBL3, GBA1, GJC2, CIAO3, SLPI, MCM5, POLR1E, SLC6A7, PINK1, FBXO2, NELFCD, FLCN, SIRAL1, MRPS28, CDT1, TOM1, SPG21, MLKL, MRPS6, PFDN6, RAB37, SDHB, NOP2, PPCS, SLC16A5, CTSA, SCAND1, PET100, SLC25A20, PSAP, SLC39A11, SLC52A2, RPN1, MOK, GABARAPL1, S100A3, HMOX1, ADPRH, TSEN2, DOLK, NEU1, DUSP28, TXNDC2, RMND5B, MPI, EFCAB6, PSMD5, NDUFS3, DEF8, CMC2, BAP1, RBM19, CYFIP2, TNS4, MIEN1, CCDC85B, MED28, NDUFAF3, SRXN1, RND1, ATP13A4, FTH1, CCDC51, SLC12A9, PSMD2, SRP14, PARL, NOS2, WDR73, PROCR, HOMER3, NDUFS7, MON1A, SNTA1, GPC1, DNA2, CCDC87, GDPD1, MRPL45, SBK1, WFDC3, MRPS7, DMTN, SLC1A2, PARVG, PRPF19, HSD3B7, ATOH8, POMP, TYMP, BYSL, GSTP1, FSD1, MSMP, RDH13, BAMBI, MFSD1, SQSTM1, TBC1D2, FEN1, ASGR1, MCTS2, MAOA, SRPX2, CCL2, CSF2, ADRM1, NDUFA11, TMEM141, POLRMT, TIMM13, KRT14, FGFBP1, CHAF1B, PPT2, TNNT2, OIT3, NME3, NME1, TMEM238, AARSD1, DMKN, POLR1B, KRT16, HMGCS2, MRPL16, CCT7, CYC1, LCMT2, TTC39C, AP2A1, AAR2, NEURL3, ATP8B3, NOP9, IER3, ABCC2, ARFGAP2, PTPRN, NGEF, LRP4, MOCS3, GLMP, IL4I1, RCC1L, NELFE, RPS27L, GSTA3, LAMTOR4, LRRC4B, COMTD1, UQCC5, RAB15, PLAUR, UROD, GNA14, SYN1, SPR, PATL2, RPA1, EPHX2, PYCR3, UBR4, TCF23, PPIP5K1, HSPBAP1, OGDHL, METTL26, TBCC, INTS1, IRS2, ARC, TALDO1, ITPA, TOR1A, GLDC, RAB29, NR1D1, MRPL14, ROM1, PCDHA9, GCLC, EIF6, POLR2H, PTPN5, LAYN, HSPB2, ANKRD33B, ATF6B, AUNIP, CSHL1, SYN2, TREML4, TCF19, PEBP1, NDUFB8, FBXO24, NR1I3, AGRP, SOD1, SERPINI1, HTRA2, EME2, USP39, CHPF2, BATF3, B3GALT6, TMEM14C, MFSD11, HSPA1B, ADCY7, CCL8, KRT5, CALR3, DIPK1C, BAX, HYAL3, FOXF2, GSTA4, ANAPC7, ATP6V1F, GPN2, CCNO, ZFHX2, PSMD3, SLC15A4, PHLDA1, SMYD4, H3C13, PNPLA6, CYSTM1, GPS1, SEPHS2, MARK1, CHD1L, ADGRA1, UPK3BL1, OAZ1, EMILIN2, CTSB, SMG8, RETREG2, POP7, SPG7, RNASEH2A, PSMB4, SHMT1, IL12RB1, RENBP, IL4R, LVRN, AHSA1, MAPKAPK2, GNPDA1, IL36G, KANSL2, NSMCE1, PSMB7, SNRNP25, NFKBIA, CREG1, MRPL57, HMGCL, PRTG, BLOC1S4, POP5, MCAT, SGCA, ASPSCR1, CD300LB, NDUFC1, FGFR1, TPSB2, TRMO, RAMP3, OBSCN, COL14A1, TMED1, ADGRF5, OGFOD3, PGD, PUS1, ITPRIPL2, RAPGEF5, HIP1, RIOX1, PPP1R35, MEP1A, ATP6V1B2, ORAI1, LSM1, CTSZ, DCTPP1, LIF, KLF11, MRPS34, ID2, TINF2, CREB3L3, ARHGEF10L, OTUD3, ACOD1, RRP12, LRRC8D, CYP1A1, CST3, PAFAH2, XDH, UCP2, PRSS36, ABI3, LRRC14B, FER1L6, WDR18, ELFN1, AQP3, BLVRB, RELL2, COX14, TRAPPC2L, TSSC4, TSFM, ATP5ME, SAYSD1, ETS2, UBE2O, RAB5IF, ATP13A2, TNFRSF12A, DUSP1, SDHAF1, AIP, TRAF1, SLC38A7, DUSP2, COMMD9, SLC27A4, OGDH, SLC22A5, SORCS2, TOR4A, RPS19BP1, THEM6, CRYAB, FAM220A, LRWD1, DHRS7B, ARMC6, CRELD2, VPS51, MCM7, MED24, CDC6, AOPEP, CUEDC2, PADI2, CAD, PLIN2, OGG1, NKAIN1, NUBP1, SUMF2, CADM4, PSMA5, ABCF2, SIN3B, NINJ1, ZNRD2, CREB3, TMEM147, AMHR2, MRPL44, CCDC22, THOP1, ACAA2, MICU1, LGALS3, SLC5A6, TUBG1, TUBA4A, NUP93, VAC14, TNFRSF9, CSF1R, L3MBTL2, CHEK2, PDF, MED29, UNC45A, SF3B5, DOHH, LTBP1, RAN, FBXL15, ABCF3, GEMIN5, LRRC24, TOR2A, AP2S1, MMD, AEN, UAP1L1, GPRC5D, SQOR, TIMELESS, COG8, EIF2B5, NRXN2, AMIGO1, HAGH, AVPI1, EIPR1, VPS33A, CLEC11A, SCRN2, NFATC2IP, TMEM38A, TEDC2, TYRO3, FMNL3, EPPK1, PRMT1, MYL6B, ASB4, ABHD4, GABARAPL2, SHANK2, NPAS1, GRPEL1, PARS2, TSPAN5, SART3, GTF3C5, SPSB2, RNASEH2C, MRM3, CPT1A, HPDL, SERP2, LETM1, BBLN, POLR2G, MPV17L2, SDCBP2, DHX37, ARHGAP45, THAP7, MRPL12, IL18RAP, CYP26B1, PHF5A, DDIT4, AP1S1, RDM1, SHKBP1, NOTCH4, ACSBG1, NIP7, MYLK2, CSRNP1, GDNF, NOP16, ANKRD9, HTATIP2, TECTA, PEX16, SLC47A1, NUDT8, DNMT3L, ETHE1, PSMD13, ADSS1, KIFC3, ALG1, PRDX6, GJB4, SBSN, SNRPB, CRACR2B, POLD1, SLC11A1, SLC25A1, DDX28, RAB34, PLIN4, TUBD1, SEMA6B, SPSB3, GRN, DNPH1, TAF6L, SLC15A3, ZFAND2A, MTIF3, SLC16A13, COX5A, RRP9, CIB1, EXOC3L4, ALPL, TMEM119, ZC3H10, CDH24, RBBP4, SUMF1, TTLL1, ZNHIT3, UQCRC1, H2BC12, DEPDC7, ZSWIM7, PDE2A, RANGAP1, DDT, SLC10A3, PPA1, FRAT2, CEBPB, MEA1, MTX1, FGF21, DHX30, AQP5, AARS2, FUCA2, SEC61B, CENPS, CXXC1, SNRPD2, RHEBL1, THOC6, MYRFL, CBR1, CISD1, SLA, MRPS12, SLC66A1, ADCK5, NHP2, USP20, BUD23, SLCO4A1, ISL2, QRSL1, ARHGAP44, XYLB, EGFLAM, HAUS5, PRDX1, RPUSD3, NAT9, RNF183, RAB20, GLRX5, CCDC124, CCT3, NDUFB9, NRDE2, SSNA1, AIF1L, UBC, UQCC2, WDR89, LYPD6B, GSS, PRRG4, LAMC3, ABHD12, HAGHL, NAGPA, MRPL22, EIF3B, PDCD2L, PIK3R5, CHAF1A, FGD3, ANGPT2, KRT6A, ISYNA1, TOMM22, MRPL53, PVR, EIF2B4, NUDT1, PMM1, TMEM179, SNRNP40, ASB6, B3GNT3, CCNE1, RTN4IP1, STUB1, RAP1GAP2, COQ7, FAM221B, MRPL11, ISCU, CIAPIN1, MUL1, WRAP73, TLCD2, REX1BD, GAA, C8G, ACKR2, EEF1A2, GIPC2, PXMP2, ALPI, FAM50A, TMEM160, PITHD1, RAB43, BDKRB2, PABPC1L, CTDP1, TATDN2, FOSL1, PTRH1, RNH1, LARS2, FAIM2, ABCC4, UBE2T, VWF, BLOC1S3, PMEL, SAP30L, RAD54L, DNAH6, LRRC14, GLA, GSTA5, GPX4, SERPINA9, VAT1, IBA57, EIF1AD, FDXR, DHX38, HOOK2, HEXB, POLR2A, PSMC4, MREG, ABCB6, DDX39A, PDCD2, MPP1, PRICKLE4, LACTB, MOAP1, LMNB2, EXOSC4, MRPL36, CFAP74, VPS16, BDKRB1, MEAK7, GSDME, VWA1, CBR3, SVOP, DHDDS, INSL6, IL16, LIPE, FRMD8, TWNK, PSMG3, ANGEL1, DUSP4, DNAJC12, SLC48A1, VPS11, PITPNC1, ZBTB17, RBKS, TONSL, SLC46A1, DUSP3, ARHGAP22, ADORA2B, DAGLB, GNMT, VNN1, PTGS1, ZNF235, HAVCR2, DNAAF19, EMB, RELT, SMDT1, RMI2, NCKIPSD, GRTP1, GTF2H4, TDRP, ASF1B, SLC25A26, HDAC5, TAS1R1, FAM174C, PRKAR1B, MTFP1, COMMD2, TXNRD1, SMOX, TINAGL1, HDHD3, PDE1B, OSER1, IER5, USP5, NR2C2AP, AMDHD2, DNAAF2, MRI1, SERPINA11, DGAT2, SLC6A8, NUDT22, RPP21, TOMM40L, NUBP2, UPP1, SLC20A2, TPGS1, SLC26A6, ENTPD5, SCO2, PDK4, ANGPTL4, FBXO6, ALKBH2, FOLR1, GALNT11, ORAI2, UQCR10, PARD6B, MCRS1, CD68, CD151, PTGES2, APBA3, SPNS1, CTNS, ZC3HC1, MRPL2, CDK2AP2, NUDT9, SPAAR, PSMB3, HEXA, H2AC19, CLDN15, DDX56, LTA, RFC3, DPH2, INTS11, ME1, ZMAT5, TLNRD1, GALR2, ABHD6, BNIP5, PKP3, BAG1, PSMB5, MUS81, LENG9, CARD14, MMP3, RAD51, PSMC2, PECAM1, FTL, BOD1, NDUFB2, SLC22A23, GRAP, PSMC3, CPM, HSPH1, ALS2, RPL7L1, PSMA7, METTL13, ALOXE3, PEPD, LGR6, DNASE2, PHOSPHO1, ZXDA, SCG5, NXT1, HDAC6, CCDC107, AMPD3, HGSNAT, MOCOS, DLK2, KLK10, CLBA1, CHCHD2, TAFA5, GRWD1, NR2F6, PRR7, TGM3, ITGB7, GSTA2, ASIC1, PARVB, TMEM203, WFIKKN2, KLC3, KLHL21, AQP8, SLC61A1, ELOF1, UVRAG, PSCA, NME6, DDX23, CD63, H3C15, ATP1A1, ZDHHC14, IFI30, KLK6, IGHMBP2, MAD2L2, GALM, SAT1, PSMC5, GFER, GET3, TMEM132A, ETFB, LAMP1, RECQL4, MFSD12, ICA1, SAC3D1, CFAP298, SWSAP1, IFRD2, CNGA3, RASGEF1B, CD14, EPB41, IL33R, SMIM12, CTSL, POLA2, TIMM10, RPA2, HEY1, CNKSR1, MYO16, MYDGF, MRM2, EFTUD2, ATOX1, BOLA1, ATF3, H2AJ, SMIM26, KRT8, ANKRD66, NEDD8, DEDD2, HSPBP1, MRTO4, CCDC3, BPGM, MRPS24, MC3R, PSMB6, CSTB, RHOD, TMEM202, ACADL, PGP, NDUFB1, PITPNM2, SLC33A2, ZNHIT2, SLC4A8, ATP8A2, SLC8B1, KRT76, ECH1, CDC45, ATP9A, RPP14, CCDC30, LRP10, ACADVL, RND2, TMEM208, GSTM3, PTGR1, FCSK, DDX41, CDPF1, DPP7, GCLM, SERPINE1, ALAS1, CCL7, COQ6, SORD, NDUFA9, WDR81, CLN8, CDC34, CACNB3, SUDS3, VMP1, ATP6V0E2, ALDH9A1, SLC16A10, HDHD5, DYRK3, ATP5MC3, CFAP184, NDUFS2, POLR1C, HSPB8, CTSD, UQCRQ, FEM1A, DGCR8, GALNT15, NQO1, TYW1, ALYREF, DDRGK1, SLC35E3, H4C8, HSPA1A, ATP6AP1, CYB5A, PTGDS, MROH1, OXTR, M1AP, DHRS3, GRHL2, CAT, ATP6V0B, POLR2I, NCBP1, GET4, MARCHF10, NUP62, BRI3, GSTA1, PLB1, CUTA, RBM38, GSTO1, MANBA, GALC, RITA1, MCM3, MCM10, FKBP4, PTGS2, SCARB2, CAMP, BRF2, GADD45GIP1, SYNGR1, HSPA4L, PWP2, MYBBP1A, HIGD2A, IL1A, PNPLA2, TXNL4A, PLEKHH1, MRPL34, COMMD4, OLFM1, ALDH3A1, MRGPRE, SEMA4D, VMA12, SMG5, BRME1, SHLD1, SHTN1, TIMM22, DRC9, CHTF18, PEX11A, CENPW, KLC4, HLF, SELP, HYOU1, SSTR5, DDX54, GSTO2, LEMD2, HAUS4, MMP10, JRK, GPANK1, GSR, GRHL1, PSMD4, HAUS8, DPT, NDUFA2, ATG9B, GUK1, B3GALT4, PIN1, ID3, ESD, MRPS18A, ITGB2, DUSP9, NDUFV1, FAM180A, PPM1G, SERGEF
